Paper: PMC7417788 (part 4 of 7)
Source: Rummagene, which extracts columns of genes from supplementary tables. Genes are given as human symbols even where the study used another organism, and not in the table's order.

Column: 13238_2020_762_MOESM2_ESM.xls-Supplementary_Table_7D-Unnamed_1
Caption: Supplementary material 2 (XLS 3266 kb)
Genes (215): ISG20, PSMB10, PCF11, HNRNPH1, SCAF11, CDK19, RBL2, RORA, RCAN3, PCBP1, RAP2B, RIPOR2, TRIM56, UBE2V1, NDUFC2, B4GALT1, PLAAT4, PRMT2, HNRNPA2B1, FOSB, CRIP1, ARFGEF1, MT1G, C21orf91, DNAJB1, LARS1, RELA, ARGLU1, WAS, NAA10, CMC1, CHD6, UBE3A, LUC7L3, NSD1, YTHDC1, GON4L, BCL11B, INO80E, RBPJ, MGA, CLIC1, NKTR, ABT1, PPP1R15A, CCL4, NSA2, SLAMF1, PURA, TNRC6B, HBA2, MBNL1, GUK1, DDIT4, ZNF292, LBR, DUSP1, MPHOSPH8, SNX18, N4BP2L2, ZFP36, MON2, FOS, HLA-DRB5, PCBP2, RNMT, CD8A, CD82, KDM5A, TTC14, SF3A2, REL, SAP18, SRSF11, CNST, CLDND1, HNRNPU, EIF4A2, NBPF19, EMG1, NAA16, ADD3, JUN, LYZ, NPEPPS, HLA-DMA, HLA-DPB1, HLA-DRB1, ARRB2, SNRPN, IQGAP2, CD8B, CCR7, DDX17, SRSF1, FUS, PPP1R2, SRGN, ATM, RBM39, SCAND1, SLFN5, SPEN, DUSP2, EDEM3, CXCR4, LAMTOR1, S100A10, LEF1, MYCBP2, ATP6V0C, DHX36, PPBP, PSMB9, MORC3, MAD1L1, FRG1, PTPRCAP, CASP4, DYNLT1, ITGB2, SERINC5, ARID4B, ASH1L, IFITM2, PRKD3, C1orf21, FXYD5, FNBP4, PRRC2C, KPNB1, SRRM2, JMJD1C, YIPF4, HERPUD1, ACTR3, KDM2A, ARAP2, HIGD1A, RESF1, TMF1, TENT5C, CST7, CCL3, TAF1D, SF3B4, ZRANB2, H1-4, TCF7, ZNHIT1, GZMH, KMT2A, EIF3K, TMEM123, F2R, PAG1, LAIR2, TRAPPC1, ADGRG1, GZMB, EEF1G, SMCHD1, CSNK2B, LGALS1, CCL3L1, PLAAT3, GZMA, ACAP2, HLA-DRA, CELF2, PRPF38B, RNASEK, SH2D2A, HLA-DQB2, HLA-DQA2, TMEM245, SHISA5, ITSN2, C16orf54, JUNB, MYLIP, TNIK, HLA-DPA1, HBB, HSPH1, WSB1, HIGD2A, HLA-DQB1, HLA-DQA1, GPR174, GSTM1, SAMD9, RNPC3, HLA-G, LITAF, SMDT1, SELL, RSRP1, CEP350, KLF6, CHD2, DCK, TTC3, PRKX, CD3G, GOLGA4, NKG7, NBPF14, IFNG, HSP90AB1, MRPL10, KLF2, PSME1, IL7R, CCL4L2

Column: 13238_2020_762_MOESM2_ESM.xls-Supplementary_Table_8A-Unnamed_1
Caption: Supplementary material 2 (XLS 3266 kb)
Genes (49): RSRP1, CD320, PPDPF, MYOM2, ZFP36, HLA-DPA1, ISG20, S100A10, NR3C1, DEFA3, HBB, HLA-DRB5, PRRC2C, GAPDH, LUC7L3, DUSP2, CCL5, DDX17, KLF6, JUN, HLA-DQA2, OGT, SHISA5, RBM39, COX4I1, SFPQ, SH2D2A, PLAAT4, GZMH, FTH1, BTG1, FOS, WAS, PTGER2, LAIR2, SRSF11, WSB1, SLC38A2, PNRC1, BHLHE40, DDIT4, PCBP1, CD74, GZMB, EEF1B2, ARAP2, STK17A, DUSP1, KHDRBS1

Column: 13238_2020_762_MOESM2_ESM.xls-Supplementary_Table_8B-Unnamed_1
Caption: Supplementary material 2 (XLS 3266 kb)
Genes (676): NDUFB9, RUNX3, ARHGAP15, PTGDS, SF3A2, TRAF3IP3, NKTR, NFAT5, NDUFAB1, OTUD7A, UBE2L6, LENG8, NUCB1, PCBP2, TBX21, CD27, WDR36, ALOX5AP, BRK1, JOSD2, PDLIM1, PLAAT3, NDUFB10, PPP3CC, ATRX, VTI1B, SURF4, C1orf21, NDUFB2, CALM3, ELF1, MAP1LC3B, RC3H1, TIGIT, AAK1, TNRC6B, TLE4, CEBPD, RAMP1, TWF2, PIGT, PPA1, SYNE2, DBI, FCGR3A, SCAND1, UBE2F, RBL2, LGALS1, SLFN5, PDGFRB, DENND3, BZW1, FTH1, PSMB9, KLHDC3, OGT, CDC40, SLC39A10, CRIP1, DNAJB14, RCC1, RAB11FIP1, BAZ2B, KDM2A, EPHA4, PRMT2, TSPO, ATP6V1F, RNMT, RHOC, VPS26A, PCF11, ARPC3, AP1G2, RNF149, MYCBP2, WDR83OS, FAM32A, IFI16, RORA, HINT1, ABI3, ARL4C, ZNHIT1, PXN, DUSP2, IGFLR1, GATD3, GUK1, PTGDR, DICER1, VPS28, DGKD, SRSF1, PABPC1, SYPL1, CATSPER1, CIB1, CDK17, DUSP1, MT1E, SPEN, SEPTIN6, TBCA, UBE3A, SRRM1, VAT1, CLEC2D, NAA10, ZFP14, MYOM2, EIF3H, UFC1, TUSC2, CDKN2C, CD8B, SMDT1, CSTB, HNRNPU, NIN, STK26, TNFRSF18, BDP1, SH3BP5, NDUFA13, CHMP2A, TMEM181, VIM, PSMA2, FMNL3, ICAM3, NBPF10, UBE2I, EIF3L, ACTR3, SHISA5, SDF4, SH2D2A, PSMC3, TRAPPC2L, CSRP1, CD74, S100A11, COX4I1, PHF20L1, UBE2V1, GPX4, FIS1, AFF4, CD151, UBE2D2, CELF2, TCF4, SRSF11, NDUFA11, ADRM1, S100A9, CTBP1, CSNK2B, HIGD1A, KIR2DL1, PCIF1, N4BP2L2, ZRANB2, FIBP, LAMTOR1, CCNL1, LY9, CD160, BHLHE40, AGL, BAZ1B, BAG6, CENPX, SPG7, LRCH1, LSM7, DENND2B, SLA2, ANAPC11, TCF7, YWHAB, NSA2, ATP6V0C, ZFP36, DIP2A, SEC11C, ARHGEF9, PNISR, LAG3, NBPF14, XPO1, PHF14, GLUL, SLC75A1, ARF4, NDUFB8, CCL4, SAP18, WAS, SLCO4C1, UTRN, SPECC1, MDM4, MYDGF, S100B, SLC25A5, MIDEAS, DDX3Y, COX8A, MDH2, NEXN, TRIM56, SYTL3, ARF6, TAGLN2, CNN2, ARAP2, TECR, KLF2, SNRPN, GABARAP, ARL6IP4, MAP3K5, TAF15, APRT, SF3B1, CEMIP2, TBCB, IGFBP7, MYBL1, EIF3I, COX6A1, HMOX2, PSMC1, LSM2, EMG1, EPM2AIP1, NDUFS5, GZMB, COXFA4, BTF3, DGCR6L, ATP5MC2, ANKRD49, GZMH, PRDX6, TMEM123, EEF1D, PTPN6, TMEM41B, KMT2C, SNRPC, CCL4L2, SYNGR2, GTF3C6, AP1S1, ATP5F1E, TEFM, RAP2B, HLA-DQA2, SET, MAPK1IP1L, RSRP1, SMIM12, GOSR1, VCP, ZCCHC17, NUCKS1, KIF2A, ZNHIT6, GYPC, ARID4B, ANKRD44, RBM8A, STK4, HLA-G, MT1X, CCL3L1, CD8A, LNPEP, STK17A, NARF, PSMA7, SUB1, UBXN4, HLA-DQA1, NIPBL, PKM, ATP5F1D, APPL1, KRT10, ADGRG1, EIF3K, SELPLG, PSMB8, CCL3, THOC7, DSTN, R3HDM2, RNF7, SRP14, LIMD2, ITSN2, PRPF38B, PPDPF, CAMLG, PARK7, CASP8, NFKBIA, ZFAND2A, CAPN2, RHOBTB3, GNPTG, RBM39, NDUFB7, KIR2DL4, CYB5R3, LILRB1, STMP1, NR1D2, PTRHD1, VDAC2, LBH, SDHD, SERF2, LMTK2, ASH1L, CDK2AP2, YTHDC1, KLF6, DYNLT1, DGUOK, MRPL36, MAML2, CD55, PTPN22, TXNIP, SYNGR1, CD7, HNRNPA2B1, NDUFA12, TMEM131L, EPC1, XRN1, SRRM2, NDUFC2, IFITM2, CNPY3, FCGR3B, RBM38, B4GALT1, SS18L2, SH2D3C, IL7R, OGA, MEF2C, PDCD5, EIF3A, HLA-DPB1, ATP5MC3, ANXA11, OFD1, TPI1, RNPC3, SMARCC1, S1PR5, MRPL54, HSP90AA1, RAP1GAP2, RAP2A, DNAJC15, AP2M1, TAOK3, TNIK, LTB, HLA-DPA1, FNBP4, GIMAP2, FGFBP2, SELENOW, CAMK4, NR3C1, CCAR1, ZNF292, EDEM3, PSME1, CCDC88C, VPS37B, PLOD1, SENP6, CXCR4, COX5B, RALY, PDXP, GTF3A, PSMC5, FNIP1, NDUFA6, PIK3R5, SRA1, ZFC3H1, MRPL10, NFATC2, MYLIP, RAB11FIP5, RNPEPL1, TADA3, EIF4G1, PAXX, IPCEF1, ABHD14B, SMCHD1, NBPF19, CD99, SNX10, C11orf98, PCBP1, DENND2D, KPNA4, CCNH, PFDN1, ZNF638, G6PD, H1-10, SCNM1, CERCAM, GNG5, ISCU, TC2N, IDH2, LOC102724023, DDIT4, RABAC1, AGPAT2, LIME1, TEX264, RNASEK, UVRAG, PSMA1, WNK1, KIR3DL2, CES1, AP3B1, MRPS12, NFATC2IP, KMT2A, SYAP1, KXD1, UBQLN2, BBLN, CEP350, CX3CR1, HAVCR2, C19orf53, AURKAIP1, FOSB, ARHGAP30, LUC7L3, SNU13, SOD1, PTMS, CEACAM21, MRPL43, CREM, EMC4, NDUFB4, FOXJ3, CHD6, WSB1, PRSS57, DYNLRB1, RWDD1, NOSIP, C16orf54, HEXB, U2SURP, LYZ, CASP4, CDC42, LGALS3, TUFM, CUL5, MOB4, BIN2, SPSB3, SETD5, PPP1R15A, MBNL1, ZNF397, PGAM1, MAP3K2, PLCB1, KHDRBS1, CD226, PPP1R2, SNRPD2, EWSR1, ARRB2, ZDHHC12, SCAF11, RIPOR2, TAF7, SH3BGRL, CHCHD2, SLC25A3, TMEM87A, PCSK5, USP10, LAIR2, CALR, ZBTB7A, TNKS2, HLA-DQB1, SEC61B, HLA-DRB1, CUTA, DOK2, DDX39A, PYHIN1, SRGN, PPP3R1, CD52, VASP, HIGD2A, TSTD1, COX5A, SSNA1, PTPRE, NABP2, PLEK, MRPL41, SF3B4, KTN1, ISG20, AREG, LUC7L2, TTC14, FEZ2, CD3G, ARIH1, AP2S1, FOS, DAB2, RNF113A, XCL1, SELENOK, UTY, AUP1, MS4A1, ZNF322, MRPL48, RAN, LAMTOR2, SFPQ, LTN1, LDHA, UTS2, ARL2, S100A10, HNRNPAB, ITGAM, LYN, NSF, SUPT4H1, FNTA, RCAN2, LBR, JUN, MRPL34, CCR7, TGFBR2, KRIT1, SMG1, PRR13, UQCRFS1, SLC38A2, CNOT4, EMD, TMEM219, RCAN3, SUDS3, FOXN2, CCL5, ZMAT1, AKAP9, XBP1, HNRNPH1, PSMC6, BIN1, KIR3DL1, RBMX, PRELID1, MT1G, PUS7L, FOSL2, KDM5A, DNAJC4, GAPDH, ZMAT4, ATP5PD, SELL, DEMA1, VPS13A, TNFRSF4, SYNCRIP, EEF1B2, SEPTIN7, TRNT1, MON2, KAT6A, KRAS, VAV3, CEP78, RESF1, ISCA1, COTL1, ETHE1, BPGM, HPGD, U2AF1, DEFA3, CHD2, MAP3K8, CD48, PLXDC1, ISG15, SLC35G2, S100A6, PSMB1, PTGER2, IL2RG, OVCA2, POM121C, PSMB6, DHX36, MCRIP1, GLOD4, ACAP2, ENSA, DRC8, EEF1G, IKZF1, JAK1, IFI27L2, PNRC1, HLA-DRB5, PTPRCAP, NME2, HCFC1R1, UCP2, P4HB, ARF5, ATM, CBR4, HSP90AB1, ELOB, DDX42, ME3, TRAPPC1, PRRC2C, HDDC2, WIPF1, RAB5C, FAM111A, SLC16A7, MVD, SLC25A6, DDX17, GSAP, TNFSF14, FUS, HERPUD1, NICOL1, TERF2IP

Column: 13238_2020_762_MOESM2_ESM.xls-Supplementary_Table_8C-Unnamed_1
Caption: Supplementary material 2 (XLS 3266 kb)
Genes (853): DEMA1, PIK3CG, CXXC5, ITSN2, GSTM4, CELF1, XRN2, ATXN7L3B, HEXA, PLEKHA5, NFATC2, ZNF80, SLC25A5, MRPL12, RAB29, STOML2, SLC16A7, TNKS2, GORASP2, BRD4, ZNF683, CMC1, MYLIP, PSMA4, CDC26, RNMT, HNRNPU, NME1, PHF3, MTLN, VCP, HINT2, CWC25, TRAF3IP3, TGFB1, U2AF1, NFATC2IP, HLA-DQA1, CD3G, SATB1, IL7R, SAMD9, NAA10, CEMIP2, LGALS1, NUCKS1, NABP2, OFD1, CD70, WAS, UBE2D2, NDUFA12, PUS7L, EIF3A, CBLL1, TPGS1, NFKBIA, CNPY3, RIF1, MYCBP2, TUT7, RNF7, DGUOK, PNRC1, FAM32A, CSRP1, PECAM1, GPR174, EIF3F, IFI27L2, SSNA1, AFTPH, DIP2A, MYOM2, SNRPC, LSM7, S1PR1, KIR2DL3, TAF15, C11orf21, BPGM, TSC22D4, GIMAP8, PSMF1, USP15, AAK1, PGAM1, MYDGF, ZBTB20, HERC1, ESCO1, NUDT2, SYPL1, UTRN, NME2, RNF213, SF3B1, ZNF141, SLFN5, HSP90AA1, ACAP2, LDOC1, NDUFB10, TERF2IP, ATRX, TMED4, GNPTAB, CD226, SOAT1, CISH, JUN, LPIN2, ZNF638, RNF144A, CATSPER1, RIN3, YTHDC1, SLC4A7, DOK2, BCL11B, TBXAS1, TSPAN32, COX6A1, CCL3, DDX24, ARAP2, IFI6, RAB5C, BATF, SPN, SEC61B, UBE2L6, CELF2, XPO1, C19orf53, SUN2, CHD2, RBM38, CCDC88C, TLN1, SMDT1, NAPRT, DUSP1, CNN2, CARHSP1, NMT1, ZBTB11, CASP8, NR3C1, POGZ, BPTF, CD46, ASH1L, TMEM165, HNRNPAB, CDC37, TTC16, NAP1L1, CD3E, FTH1, HNRNPR, DPP7, RNF166, PDLIM1, G3BP1, SCAF11, SMG1, TUBA1A, CCAR1, C11orf98, GATA3, RITA1, NELFE, NBPF14, CHST2, FCGR3B, AARD, AHCTF1, ARHGAP25, IGFBP7, RABIF, ARL6IP4, STK4, PIM1, TSPAN14, RAB11FIP1, CLDND1, NDUFS8, ANKRD44, KLRD1, RAMP1, GTF3C1, LRRFIP1, SAMSN1, HCFC1R1, FNBP4, MICU2, PRPF8, HNRNPH1, RELA, CD8A, LGALS9, OPTN, CES1, SELENOW, PSMD9, GIMAP7, BZW1, CAPZA1, TAF7, ALKBH7, RWDD1, RALGAPA1, CCL3L1, C9orf78, PRR14, SRSF11, NDUFB9, GIMAP6, CAMK2D, B4GALT1, TXNIP, MRPL43, NSF, MAP3K5, THOC2, HERPUD1, SRPRA, KDM5A, CD8B, CSNK2B, LMNA, VTI1B, IGFLR1, HLA-DRA, LENG8, BIN1, MRPL34, AUP1, ISG20, KRAS, PSMC3, PPP1R2, PSMC5, PABPC1, ATP2B4, PTGER2, SERINC1, PRDX5, RIPOR2, USP8, PSMC1, URM1, H2BC15, CDK12, ADD3, ZNHIT1, KMT2A, LDHA, ZNF292, HLA-DQB1, NAA60, CUL5, CLPP, AQR, LILRB1, MPST, EXOG, LAMTOR1, RNF187, TTC3, TM4SF19, NDUFA11, TCF25, ZMAT1, SYNE2, PLP2, DDX17, GEMIN7, SAMD3, PCF11, NIPBL, NINJ1, STAT3, UFC1, DOCK8, MAN1A2, SMCHD1, KCNN4, IFITM3, SMARCC1, PSMA7, TNFRSF18, UBE2F, VIPR2, SON, KDM2A, PHF20L1, FUS, RESF1, IKZF1, ERV3-1, EEF1G, FRMD4B, HLA-DRB1, UQCRFS1, CASP8AP2, HIGD1A, UTS2, IL5RA, DEK, FRG1, MYH9, CHD9, MVD, MRPL41, PTRHD1, PSMA1, EEF1B2, RABGGTA, ZNF830, AP2M1, AGGF1, AREG, AGL, MRPS12, CDKN2D, PFDN1, RABAC1, SMIM12, INO80E, IL1B, RNASEK, ARHGAP30, SPON2, PPP3CA, CHD3, CD164, EWSR1, CD74, PKN2, DPYD, NKTR, CDKN2A, ZRANB2, MRPL11, SEPTIN7, CBR4, SELL, CX3CR1, SYTL2, ARPC5, CDKN2C, ZMYND11, KCNA3, PTPN22, MBNL1, MDH2, FAM107B, GPBP1, RNASEH2C, RSRP1, PTPN4, ZEB2, JUNB, HNRNPD, HOXA10, OXA1L, SH2D2A, CNBD2, CHD8, SH3BGRL, A1BG, HIGD2A, HNRNPA2B1, EMD, BCL9L, RFTN1, EPHA4, MDM4, CD53, RB1CC1, PATL2, PNPLA2, PAK1, KTN1, C1orf162, ATM, RBMX, FIBP, VPS4B, UBN1, KLF6, DTHD1, SEPTIN6, CNOT4, ECH1, WAPL, MIER1, HMGN1, SELENOK, ITGAL, RNPC3, MPHOSPH8, KCTD7, KPNB1, DYNLRB1, TSPO, ZNG1E, TMCO1, KLRC1, ITGB1, RCC1, ERGIC2, PRMT2, CD99, MORC3, PARK7, GADD45GIP1, NPEPPS, NTN4, GYPC, SYS1, VPS37B, KIR2DL4, CEP78, GBP1, SH3KBP1, U2SURP, GZMB, PCBP2, SCNM1, POMC, PPA1, UFD1, TNIK, UBE2V1, KIR3DL1, ANKRD36C, SCAND1, NAXE, VPS13A, ITGB1BP1, DTD1, PDXP, FES, ANXA5, RAP1GAP2, MAP3K8, NCBP2AS2, RPUSD3, ARFGEF1, ARIH1, DEFA3, MTR, SZRD1, DCXR, GSTM2, DYNLL1, JMJD1C, NBPF19, CREM, ASCL2, CAPN15, MRPS24, CASP4, PIGT, MRPL36, RC3H1, GUSB, SYNE1, HLA-G, SDHB, SENP6, FRYL, BHLHE40, CHD1, GCSAM, NOSIP, MYBL1, PRKACB, CALM2, PTPRE, LYZ, ARF5, NAALADL1, RRBP1, CD52, EMG1, TMEM219, PYHIN1, TGFBR3, BORCS7, PTPRCAP, TGS1, DBN1, SHPRH, FGL2, UBA6, KIR2DL1, KLRB1, KMT2C, RIC1, NDUFS5, KXD1, CAMK2N1, TMF1, MRPL40, RBM39, MRPL10, SLTM, SNRPN, PHF14, ATP5PD, RAB34, RBCK1, TMOD3, BTN3A3, STXBP2, OSBPL8, SFPQ, PMS1, NOC3L, LOC102724023, C6orf136, OGT, DGCR6L, ACTR3, AP3B1, LGALS3, PSTPIP2, NBDY, PTPRM, MLF2, SETX, TRNT1, COX8A, JTB, GLOD4, BIN2, NSA2, MAD1L1, TMEM273, DRAP1, HNRNPF, GSTM1, YPEL3, STK17A, NBPF10, TNFSF14, PAXX, S100A10, ACP1, CEP350, ARID4B, P4HB, KLRC3, SLC38A2, PPP3CC, TRAPPC1, UBLCP1, SRRM2, TRIM44, UHMK1, RASSF5, KLF2, HSP90AB1, CD48, UVRAG, NSD1, SDHD, PSMA2, RBM8A, ZC3H6, BEX2, SRSF2, CAMK4, SRSF1, SPEN, RGS10, DDIT4, SDF4, ROCK1, STAT4, SCFD1, ENSA, UBE3A, CCNL1, NDUFA6, KIR3DL2, INPP4A, RHOC, GNAS, ZNF493, PRPF38B, IL2RG, TUFM, SLC60A2, PER1, VIM, RBL2, TMBIM4, CDK13, ARL6IP1, TCEAL3, NDUFB8, MT2A, FCGBP, JAK1, NDUFA13, TTC14, DUS3L, KLRC4, GABARAP, TNRC6C, TRIM38, DBI, SLC15A4, DCAF8, FKBP1A, EMB, TBX1, GOLPH3, RORA, ARRB2, COX5A, TAGLN2, FCER1G, DMKN, CDC42, MON2, PLEK, KIF2A, ZNRD2, CYB5R3, UBXN1, ANAPC11, DHX36, PSMB6, TECR, PLCB1, AURKAIP1, UPF2, ATP5F1C, SLC7A6OS, MTPN, PUM1, ARHGAP15, TAX1BP1, TRMT13, COMT, RASGRP1, SSB, CCL4L2, LAIR2, TMEM160, PRSS57, KAT6A, G6PD, PDE4D, SF3A2, LYN, ZFC3H1, SET, DGKD, PPBP, ARGLU1, AFF4, OGA, SRRM1, PNISR, SETD5, CCNH, CYC1, RBIS, RALY, PRRC2C, GON4L, PRR5, OCEL1, OVCA2, ATAD1, LBR, CPNE3, IPCEF1, FUBP1, LUC7L3, AKAP9, LDB2, HLA-DQB2, EXOC1, ALDOA, PAK2, PSMC6, JAK3, MAP3K4, ITM2B, NBEAL1, TMEM120B, HOXC5, EEF1E1, NME4, CERCAM, ARHGAP9, CCDC124, OASL, SLA2, CD3D, ANXA4, SMIM10L1, EML4, ADRM1, UQCRC1, SLC25A39, KHDRBS1, DAPK1, PTMS, ATP6AP2, ARID2, TSTD1, CHPF, PTGDR, THUMPD1, TGOLN2, DENND2D, TLE4, ENPP4, TUBB, ODF2L, SH2D3C, TMEM35B, ERAP2, HLA-DRB5, PTPN2, N4BP2L2, NFAT5, SHISA5, HSF1, GOLGA4, LBH, SLCO4C1, DUSP2, NDUFC2, PROK2, TRIM56, CHMP4A, ARHGEF3, ESF1, SDHAF2, HDDC2, CHCHD5, ARF4, TYROBP, PLAAT3, LAMP1, BRK1, DCK, PHIP, EIF3H, RNF149, DDT, RHBDD2, ERICH1, FNBP1, PPM1L, DYNC1H1, GIMAP2, WDR45, MT1G, SETD2, CXCR4, MYCBP, LTN1, CDK2AP2, UCP2, DENND4C, YIPF4, PTP4A2, ZFP14, LARS1, FXYD5, PDE4A, AGPAT1, SHOC2, UBE2M, SEC11C, BBLN, RGPD8, AHNAK, PCBP1, TNRC6B, OXNAD1, L3MBTL3, NDUFA7, KLF3, HLA-DQA2, PRDM2, ATP5F1D, VPS36, MACF1, ACTR2, ZBTB7A, FAM120B, ELF1, WSB1, SH3BP5, CRIP1, VPS35, PLSCR3, RBM25, ZNF365, LNPEP, TC2N, GIMAP5, NUDT14, KLRC2, GTF3A, SF3B4, CD7, ZFP36, UBXN4, UBE2I, UBE2J2, HAVCR2, TMEM181, RCAN2, SH3BP1, RELCH, CORO1B, CD96, ARL2, CLEC2D, CERT1, ITGAM, PCM1, VAV3, HSPB1, BAZ1B, COMMD7, PPP2R5E, GUK1, CD55, LIMD2, R3HDM2, RAP2B, MAPK1IP1L, INPP5D, COMMD5, GTF3C6, GOLM1, SUMO3, IFI16, EPC1

Column: 13238_2020_762_MOESM2_ESM.xls-Supplementary_Table_9A-Unnamed_1
Caption: Supplementary material 2 (XLS 3266 kb)
Genes (700): BACH2, SUZ12, HBB, EIF3L, EIF3D, PPP3CA, WSB1, NAP1L1, TCF25, GAPDH, GMPR2, PLD4, BRD2, UBXN4, CHCHD2, ATP6V1F, GSTM1, CCT3, ZRANB2, LSM3, ZMAT1, SAMHD1, CNN2, NME2, ARIH1, EIF2AK3, GMFG, ABHD14B, AKR1A1, SMIM26, ZNF292, RIF1, LYST, ARF1, TMA7, UBE2L6, C16orf54, PSMC6, SSR2, MAML2, TKT, ATP5MC3, NEK7, P4HB, H3-3B, HBA2, ZFP36L2, PAK2, PHB2, NELFE, MRPS24, PRRC2C, COX4I1, ATP6V1G1, LCP2, CD3E, APEX1, PLP2, CLMB, LCN8, SYNGR2, TSSC4, SPAG7, SPSB3, FAM32A, MTMR14, TPI1, SF3A2, SH3BGRL, EZR, ALKBH7, NFATC2, UFC1, PRCC, CCDC85B, DOCK8, ATP5F1D, SUMO2, TNKS2, RAN, ZFP36L1, NSA2, VAMP5, CCDC82, FCRL1, FNBP4, MAP3K1, ARPC1B, U2AF1L4, CXCR4, LYZ, MRPL41, UQCRB, ARHGDIA, SDF4, PPP4R3A, RBBP5, RBM42, DENND1C, SETX, GADD45B, DDX39A, PIK3IP1, PARVB, MYL12B, WASHC4, JUN, STX7, ST13, PFDN1, GPSM3, SKAP1, TMEM14B, SOCS1, EEF1D, DDX17, CNOT4, COX6C, TGFBR2, SSBP3, NBPF19, KLF2, TUBA1B, SBDS, PELI1, NOL7, SOD1, AURKAIP1, NFKBIA, FOS, SOX4, LARGE1, UBE2D2, RABAC1, ARF5, CD96, TSPO, CFL1, STIM2, CDC40, GNG5, UBA6, KLRD1, RNASEK, LAMTOR1, FCRL3, JMJD1C, DNAJB9, PTPRCAP, DICER1, TOMM7, FCRLA, TRIM28, SLC25A5, ITSN2, RPF1, UBE2I, SMIM29, SF3B6, ITGA4, GNG7, PSMB6, ERBIN, LUC7L3, CD99, ALDOA, POM121C, IMPDH2, SP100, VIM, PCIF1, MYO7B, MALT1, DNPH1, MSI2, SUB1, PDS5A, CEBPD, WDR83OS, EDF1, LARGE2, EMB, MBNL1, TAGAP, SNRPC, LHPP, PHB1, CIRBP, DPP7, RAB3GAP2, CCDC59, HSF1, SELENOH, HNRNPDL, C9orf78, BLK, PARK7, SWAP70, CHD2, RASA1, GSTM4, C19orf53, SCN3A, HIGD2A, MRPL54, TRIM56, AHCY, CEP350, MEF2C, NACA, MAP3K2, SRSF1, PMPCB, HADHA, SMIM12, CHTF8, LIMD2, PIN1, NOB1, NKTR, IFITM3, EIF1B, NHP2, WAS, EMD, EMC4, DCXR, VPS4B, ARPC3, SEC62, LPGAT1, COX7C, METTL26, EIF4EBP3, GUK1, OST4, CNPY3, NUP133, LNPEP, GPX4, ATOSA, PLEK, LDHB, HNRNPA1, BCL7B, PSME1, ILF2, LAMTOR5, MTR, BTG2, PSME2, FCRL5, ATP6V0C, DAPP1, CD3D, DGKD, CST3, GUCD1, NR3C1, SNRPB, APRT, ARHGDIB, BCL11A, SCAF11, GPBP1, VDAC2, ATF4, PHF3, EIF3A, PPP1CB, UACA, ABLIM1, COX8A, RBMX, MRPL9, URM1, RALY, VPS41, FAM111A, SCAND1, POLD4, TEX264, SHPRH, ABT1, BIN2, IL3RA, PPDPF, PRR13, MVP, PPIB, KLF4, RSL1D1, POU2AF1, CAMK4, CCND3, UHMK1, DNAJC15, MRPL43, NDUFB9, NDUFB4, UBB, WNK1, RALGPS2, FTH1, IL32, BRD10, TMC6, UBE2J2, ATP5F1C, KMT2C, FYB1, GRINA, C1QBP, PSMC1, CTSH, ARRDC2, MRPL11, SENP7, SHISA5, COX5A, U2AF1, SPEN, ACAP2, NCF1, NBPF26, SLC75A1, EIF3H, RAC2, EIF5, LY6E, CALR, TIMM10, MRPL40, NPM1, BIN1, SRSF11, ESCO1, RAMAC, HMGB2, OGA, SEPTIN9, COX6A1, CLIC1, RBM3, COX6B1, ATP5PB, NPC2, GSTK1, HERPUD1, UBE4A, RNF167, SIKE1, FOSB, SRRM1, GADD45GIP1, TNRC6B, CALHM6, COX5B, OGT, KMT2A, UXT, NSMCE4A, NDUFB10, NDUFB11, ANKRD44, BST2, TTC14, CHM, ETS1, CASP4, PDLIM1, CAPG, UQCRFS1, ANXA11, EEF1G, TMEM179B, CXCR5, HLA-DPA1, FCMR, LSP1, MRPS12, CDK13, ATP5MC2, SF3A1, MDM4, GLO1, EP300, DNAJC4, LDOC1, IL16, PNPLA2, CYB5R3, ACTR2, SHMT2, TAGLN2, IFITM1, ETFB, NAA10, UCP2, APOBEC3G, TSPAN3, SERF2, FCRL2, IL4R, ATP5PD, EIF3G, LEF1, OXA1L, SETD5, NME4, NOP53, PTP4A2, NCOA3, HELZ, PCBP2, PKN2, TCL1A, MRPS21, CD81, SMDT1, KRTCAP2, POLR2E, ATP10D, FBL, CALM1, S100A10, USF2, RASGRP1, THOC3, ISCU, EIF4H, JUNB, SLC39A10, IFITM2, PYHIN1, USP8, NBPF20, RNASE6, SYF2, SH3BGRL3, MTPN, MACF1, UVRAG, RHOT1, STAG3, DGUOK, CD8B, LAPTM5, SNX17, ENSA, ZFP36, GNB4, NDUFB5, ARF6, ASH1L, CORO1A, SFPQ, IL7R, SLC12A6, FXYD5, HLA-DPB1, EIF3F, WBP2, IRF8, ANXA4, HLA-F, ARHGAP9, KDM5A, RCC1, PHTF2, EEF1B2, PAX5, PRICKLE1, HMGA1, CD79B, TRMT1, AUP1, SLC16A7, DDIT3, HLA-DMA, ANP32B, CSNK2B, PCDH9, RACK1, ICAM3, ATP5F1E, SH3YL1, EIF1, SESN1, PPP1CA, OSER1, DNAJC19, CDK14, GABARAP, TMEM243, RBCK1, CDK6, PSMB9, RERE, SUMO3, PSMB10, LYN, HLA-DQB2, HNRNPU, LENG8, BTF3, TRAPPC1, S100A9, SF3B4, COXFA4, LRPAP1, OAZ1, TNFRSF14, LAMTOR4, IFT57, VCAN, CLEC2B, TECR, HNRNPK, PFN1, ARID1B, BAZ2B, MDH2, UBXN1, YBX3, UTRN, NFATC2IP, TUBA4A, GAPT, EIF3I, EIF3K, RASGRP2, FAM107B, PHF14, PSMB1, DEMA1, HLA-DQA2, MYC, APH1A, PIM1, LSM7, EIF4EBP1, FIS1, SERP1, RSRP1, MYLIP, GNPTG, PKM, RBM39, GYPC, MAF1, PCGF5, RIC3, GTF3A, NIPBL, SLC25A6, SLC25A3, KLF6, FLOT2, RCSD1, IKZF1, NBPF14, DDIT4, OTUB1, TUFM, ATRX, DHX36, SAP18, CDC37, SSR4, NDUFS3, S100A8, MIF, NBEAL1, ATP5F1A, DDT, PEA15, INO80E, PABPC1, NBPF10, PRCD, ANKRD11, MEA1, EEF2, NDUFC1, MARCKS, ZNF652, ZDHHC21, PPIA, VPS51, CELF2, R3HDM2, COMMD6, SRA1, ARL6IP4, SNU13, CNBP, POLR1D, RGPD2, BAZ1B, TENT5C, PRPF38B, SLC44A2, MPG, CAMK2D, TCF4, NUBP1, CBLB, MYADM, SIRAL2, RBM38, CCNG2, MARCKSL1, IGBP1, NSD1, PPA1, BPTF, HSP90AB1, RBM8A, ZBTB16, PSMF1, UBE3A, ROCK1, ATP5IF1, CLNS1A, ERP29, TRIM38, CD180, DBI, ANAPC16, TXNIP, PIM2, SF3B1, NCBP2AS2, CCNL1, UBE2V1, BBLN, RHOA, QTRT1, MYCBP2, MYL6, RNPC3, VPS28, TCF12, TUT4, CHCHD10, NDUFS7, REV3L, TBCA, BSG, LSM2, PSMA7, ATP5MG, RNASET2, LTA4H, PFDN5, HINT1, COX7A2, ZNF581, BICD2, IFI27L2, FUT8, REX1BD, UQCRH, PCBP1, TSC22D3, PAXX, RNPS1, MICOS13, SHOC2, CDK19, PYM1, SRP14, ANTKMT, ANAPC11, SNX18, KXD1, CHD9, HNRNPA0, N4BP2L2, SMCHD1, EID1, TAF1A, CHD8, ISG20, PSMB8, TMEM219, SF3B5, CORO1B, ATM, SIVA1, ZNF638, CUTA, GNLY, CPNE5, SNRPD2, HYCC1, PLEKHJ1, JAGN1, PRDX5

Column: 13238_2020_762_MOESM2_ESM.xls-Supplementary_Table_9B-Unnamed_1
Caption: Supplementary material 2 (XLS 3266 kb)
Genes (888): ANAPC11, FLOT2, NBPF20, MAF1, UQCRC2, SLC2A1, PTPRC, PPA1, WASHC1, CCDC14, PCIF1, COPE, SSR2, FGFR1OP2, MYLIP, MARCKS, TMEM131, ZNF652, STK4, ZBTB11, TOMM22, TMUB1, YLPM1, CLIC1, PLEKHG1, GEMIN7, PPP2R5E, NSF, NIPBL, CNBP, ZNF397, PAXX, DENND4C, PPIP5K2, TCIRG1, TRMT13, PPIB, VIM, UBE2J2, IRAG2, TC2N, RHOA, PSMA7, SLC75A1, MRPL54, NFKBIZ, SMARCA5, GRAMD1C, TUBB, HNRNPD, ZC3HAV1, ERCC5, TKT, MTPN, ZNF638, HLA-DRB5, PKN2, NT5C, LBH, KMO, COX6A1, VPS4B, CCNG2, BAIAP3, UVRAG, ICAM3, UQCRFS1, NKTR, MSC, SMG1, CSNK2B, DNAJC15, PRKCD, INTS11, SRSF1, EIF4H, NME2, N4BP2L2, ATF4, RIMOC1, GATAD1, NDUFB4, LAMTOR4, MGA, GPR183, PFDN1, STMN1, NAP1L1, LSP1, S100A10, CD3G, SRRM2, MGAT5, CREBZF, FOS, UTRN, EIF3L, CD248, RAC2, WAS, PSMG4, SELENOM, HLA-DQB2, CCNH, UBE2D2, NFAT5, PPP4R3B, GPR15, CCNT2, LY86, BICD1, JTB, CYB5R3, SET, PIN1, CHD3, PCNX1, FAM111A, SIGIRR, PRKD3, PCBP2, SQSTM1, RBM26, LYN, R3HDM2, PSMC1, CD8B, CCDC167, STRN, HLA-DMA, AIF1, PSMB10, GNB2, UCKL1, DDIT3, BTAF1, GPATCH8, TRIM56, ZNF33A, MYO1G, NDUFA6, WNK1, EMD, TMEM106B, MARCHF1, UBE3A, EXOC6, HNRNPU, MRPL43, UBE2L6, GSTK1, TBC1D10C, CAMK4, CXCR4, BCL11B, KDM6A, JPT1, WSB1, ARID4B, P4HB, OGA, TRADD, RBM3, PDE7B, YTHDC1, RNF126, BTLA, DNAJC19, NIBAN3, SFPQ, ZMAT1, ATP5F1C, IFI16, AKAP13, TESC, XPO1, CDC40, OST4, UBE2H, TMEM168, ANKRD36, REL, S100B, PRKACB, PTPN22, CEPT1, KHDC4, PRDX1, GCNT2, RERE, LTN1, REX1BD, SBDS, SRP14, PCDH9, ELOB, THAP7, TOR3A, S100A6, ATP10D, ISCU, REV3L, ATP5F1A, MRPS24, PTPRCAP, ZDHHC21, HAX1, AAK1, BRD10, PTEN, WDR83OS, CALM1, EIF3G, KDM5A, ZNF292, SETX, PNPLA2, AP3B1, SOD1, TUT4, ELOA, ARIH1, TNFRSF13B, TSPO, COMTD1, IER2, ODC1, FCRL3, STK17B, SDF4, LGALS3, MAN1A2, GSTM1, ARL6IP4, SNRPD2, NHP2, THOC2, CORO1B, LRRC58, KDM5B, ZNF493, BKGD, ADD3, DPP7, CAPG, RBM8A, TRAPPC1, ATOSA, ATM, MRPL34, KXD1, MDFIC, CTSH, PLEKHA2, GOLGA4, TSPAN13, BAX, PARK7, SHKBP1, PPDPF, FCER2, NUCB1, UCP2, MBD5, ERBIN, PPP4R3A, DHX36, SLC25A39, HSF1, ABT1, UTS2, SMAGP, ZFP36L2, RLF, TRAPPC8, LAMTOR1, WASHC4, ZNF296, TNKS2, TUBB4B, PRDX5, ANXA4, MALT1, PUM2, ANKRD17, ELOF1, PDS5A, PRKCA, ARID1B, CD151, SAMD9, SMDT1, TMF1, CHLSN, ATP5PD, CSRP1, KPNA4, A1BG, EIF3K, RER1, S100A4, SNRK, ABLIM1, BUD31, GTF3A, ASH1L, PSMB9, LNPEP, YBEY, ISG20, DUS3L, CCR6, DBI, APRT, RHOG, LHPP, DDX3X, PKM, PSMD8, SLC46A3, HIGD2A, SNX17, ARF1, TBCK, PRELID1, ARPC1B, ZFP36, SENP6, BCL9L, SATB1, PDLIM1, SYNCRIP, SETD5, PRRC2C, CRELD2, STAG3, DEMA1, PCBP1, COX8A, NEK6, STX17, NBPF10, GIGYF2, ANKRD44, CHD2, DDX24, BTG2, BAZ1B, CLEC2D, ZFC3H1, EIF1B, CPNE5, TXN, AKAP11, EDF1, CCDC141, NOC3L, ACTR2, NUCKS1, SCAND1, OXNAD1, SCAF11, PPP4C, OXA1L, UBXN4, RIF1, MYDGF, ERC1, NUP58, COMT, GMFG, AURKAIP1, CALR, ITGA6, ILF2, CD70, IFITM2, SERINC5, COBLL1, ZFP36L1, MAT2A, IMP3, PPM1K, IL6ST, URM1, HSPB1, TBCB, PSMB6, FIS1, HMGB2, ITPR2, PGLS, MACF1, TTN, TPGS1, CAMK2D, RAB11B, CASP4, ARF5, CRIP1, LSM7, TMBIM1, LRRK2, ATP5F1D, PLEKHJ1, RALGAPA1, ZC3H11A, SPG7, SHISA5, TRIM44, UBE4A, RNF144A, PSME4, SUMO2, UBE2N, RGS19, CD99, TAPBP, LEF1, MON2, TUBA1C, SEC61B, SLC39A10, BPTF, TMPO, C12orf75, FRYL, LENG8, TBXAS1, CNOT4, TMEM123, KIF2A, ATP6V0C, EML4, AGL, EMC4, NDUFB9, PIKFYVE, TRAPPC6B, NUDT2, TAGLN2, IFITM3, EIF3A, SF3B4, JAK2, TICAM1, PSME2, SNRNP35, GPSM3, LPGAT1, C1QBP, DIP2A, CCDC12, TIA1, RAN, NFATC2IP, SDHB, MAP3K8, MYCBP2, SELENOW, H3-3B, ZNF322, LGALS1, RCC1, WARS1, SLC38A1, ZNF581, VDAC2, SRSF11, HMGA1, HERPUD1, HAGHL, PUS7L, CCDC85B, LAIR2, COL18A1, RNF7, PSMF1, MAML2, CCNL1, RALGPS2, OGT, MTR, CTSA, PRDM2, RBM25, EIF3D, UGT8, BSG, ARPC3, LRCH1, BBLN, TCF4, MOB2, BIN2, U2AF1L4, PHB1, SLC16A7, EPC1, LYPLA2, CHCHD2, SUB1, LUC7L3, CHD9, DALRD3, ADRM1, RBCK1, PAK2, DOCK10, ATRAID, CYBB, GADD45GIP1, FIBP, GMCL1, PAX5, MVP, PIGC, LARP4, VPS41, SH3BGRL, CRIP2, MFNG, PSME1, RAB31, ATP5MC2, NSD1, TRIM38, TNRC6B, VPS28, TTC14, CD2AP, GNG5, CD81, UFL1, ATF5, RNPEPL1, HSH2D, EDEM3, PTPN6, RSRP1, IPCEF1, EWSR1, RBBP5, ARL17A, DDIT4, ZNF217, NR3C1, INO80E, EBI3, CDKN2D, GTSF1, BICD2, NOG, MYO1E, SIGLEC5, VOPP1, TUFM, TRABD, PIM3, RIPOR2, S100A8, INTS6, CCDC88C, LMNA, SSH2, HLA-DQA2, ATP6V1F, ARHGAP15, COX6C, SOX4, NDUFAB1, HLA-F, XRN1, PSMB8, TSC22D3, CDC37, RBL2, DUSP6, ANXA2, PCM1, RGS14, TMEM219, SSNA1, NOL7, FOXN2, RASGRP1, TBCA, UBE2D3, MDH2, BRWD3, SMARCC1, C19orf53, BAG6, EMP3, ARHGDIA, TGFBR2, SESN3, CCAR1, RBM6, CNPY3, RNH1, NR1H2, GSTM4, ATP6V0B, CHD1, CD72, POGZ, NCBP2AS2, JOSD2, RASA2, SSR4, DCXR, SPEN, SEC11C, JAK1, ITSN2, SYNGR2, TMEM160, UBXN11, UFC1, WBP2, ANKRD11, COX5A, APEX1, TEX264, SLC4A7, METTL8, ID3, SPTBN1, COX5B, GCC2, POU2F1, TMC6, CSTB, GAPDH, RASGRP2, CNST, APH1A, UBE2I, SHPRH, DDX17, RNASEK, NME3, PFDN4, PHKG2, WDR48, IKZF1, JUN, FYB1, EFCAB13, CIRBP, OTUB1, SLFN5, KLF2, TFEB, ALDOA, TMEM71, EZR, TCF12, RNPC3, SNRPB, TRAF5, STAG2, EIF3H, PRR13, RC3H1, HNRNPDL, SUZ12, ZNF644, EIF3I, COXFA4, NDUFC1, COTL1, SLC25A5, SEC63, AUP1, PARP3, DDX39A, STX7, RIC1, USP40, TASOR2, PSMB1, ANKRD36C, KMT2C, ZNF91, SAP18, NRIP1, ZSCAN18, MBNL1, SLC7A6, KDM4B, RNF187, PLD4, MT2A, PDCD5, BCL7A, RNASET2, CBR4, ABCA1, ATP5MC3, UBXN1, IRF1, RASSF1, NBPF14, VAV3, S100A12, PARP15, PEBP1, SENP7, JUNB, GPI, NAA16, GPBP1, CCND3, JMJD1C, NOP53, ZNF10, SF3A2, PPP1CB, S100A11, BCL11A, CHTF8, SLC12A6, NFKBIA, DDT, CUTA, MIIP, GSN, PCF11, LRPAP1, LIME1, KMT2A, ATP5F1B, KPNB1, OFD1, GABARAP, SELENOK, BIRC6, ARPC5L, PPBP, POU2AF1, ACAP2, PPP1CA, ERP29, ACTN1, RANBP10, SHFL, DDHD1, SPSB3, KRIT1, TPI1, FCRL1, CHD6, OPN3, RETREG1, CLK4, R3HDM4, ENSA, CHCHD10, NFATC2, G3BP1, DYNLRB1, SDR39U1, RANBP2, LAPTM5, LYZ, NCF4, BIRC2, NBPF26, RGPD2, SLC3A2, IWS1, SMCHD1, FOXP1, MAP3K2, ITGA4, CCR7, SLC25A6, FCHSD2, ITGB1, NDUFB10, MRPL37, SMIM26, FNBP4, MIF, HCFC1R1, NICOL1, SLC25A37, BACH2, SUMO3, CD180, CDKN1A, SETBP1, KLF10, ST3GAL1, SRCAP, UBA6, MAML1, AKAP9, PHB2, MRPL40, PRPF38B, ACP1, ABHD14B, USP34, ANXA11, GPR174, PRKDC, AFTPH, MYL12B, MCRIP2, PLAAT3, SNX10, CYBC1, RILPL2, VPS13A, CELF2, RALY, DNMT3A, RUNX1, PLP2, UQCRH, DPYD, PHF20L1, ANTKMT, SSBP4, LRRN3, IKZF3, PHF3, MDM4, RB1CC1, SOCS1, BLK, DDAH2, NBPF19, S100A9, FXYD5, IL7R, CCDC107, TNPO1, CDK13, NUP43, ZRANB2, GADD45B, ESCO1, SWAP70, TUBA4A, SETD2, HNRNPA0, ARFGEF1, NSA2, AK8, KTN1, TP53INP1, TCF7, CEP350, NBEAL1, GUCD1, ZBTB20, GUK1, PTP4A2, ATRX, EID1, DUSP2, DNAJB14, NSMCE4A, DAPP1, NME4, ABO, ERGIC2, MRPL41, NELL2, HLA-DQB1, GALNT9, GPX4, USP47, RBM39, PHF14, KRTCAP2, CAPN2, ZCCHC7, PDE7A, CBLB, GTF3C6, NEK7, NAAA, COCH

Column: 13238_2020_762_MOESM2_ESM.xls-Supplementary_Table_9C-Unnamed_1
Caption: Supplementary material 2 (XLS 3266 kb)
Genes (133): SMARCB1, SARNP, DPM2, DDOST, WDR83OS, SF3B5, PABPC4, SF3B6, LSM2, PSMB6, ERGIC3, BLK, RBIS, APRT, GPR15, FIS1, TRMT112, CRIP1, TRIM28, CPNE5, HBB, GMFG, PYCARD, CDK5, CD99, PLPP5, MRPL34, EIF3L, TMUB1, UQCRHL, RNASEK, TNFRSF14, COX6C, NDUFA13, NAA10, MRPL36, NDUFAF3, MRPL57, GTF3A, BBLN, SCAND1, MPG, PNPLA2, CDC37, GLRX, PCGF5, PDXP, LGALS3, TMEM219, RNF7, MRPS24, GSTM1, CSNK2B, TIMM10, PSMB9, PDCD5, COX5A, PRDX5, VOPP1, MRPL52, DCXR, NPIPA1, PCIF1, ANTKMT, CFLAR, RNASET2, MRPS2, NME2, HIGD2A, C18orf32, POU2AF1, PRELID1, NPIPB9, SMDT1, DPP7, CSTB, HLA-DRB5, LYZ, MRPL20, AUP1, PTPRCAP, C11orf24, LLGL2, BSG, PCK2, HSP90B1, JSRP1, PSMA1, TXN, ANAPC11, UBE2I, NDUFB4, RAN, NDUFC2, LIME1, PARK7, NDUFA11, TRABD, ATP5PF, ATF4, NDUFA1, RCC1, COX7A2L, HLA-DQA2, ATAD3C, OGFOD3, PARP3, UBE2V1, SAP18, AURKAIP1, EMC6, ICAM3, NDUFA7, PLAAT3, CYBC1, CASP4, NFKBIA, CHCHD5, NOP10, HMCES, TMSB4X, EPN1, GUK1, DNAJC15, TRAPPC5, CLPP, ZFP36, C19orf53, COMMD3, C11orf98, CD59, AQP3, ATP6V1F
